Paper: PMC10086602
Source: Rummagene, which extracts columns of genes from supplementary tables. Genes are given as human symbols even where the study used another organism, and not in the table's order.

Column: Table1.XLSX-TableS4-Unnamed_1
Caption: Click here for additional data file
Genes (13): PSMC3, ARHGAP1, RAPSN, ZNF408, CSTPP1, NR1H3, C1QTNF4, ACP2, PACSIN3, F2, DDB2, MADD, LRP4

Column: Table1.XLSX-TableS5-Unnamed_1
Caption: Click here for additional data file
Genes (7): CKAP5, ACP2, NR1H3, F2, CSTPP1, DDB2, MADD
